Paper: PMC5220098
Gene lists read by software from the paper's tables and supplementary files (Rummagene). Names were converted to human gene symbols, whatever the organism studied; row order is not kept.

Column: table_2.docx-0-Gene_expression_fold_changes_at_10_days_post-dose_2
Caption: Click here for additional data file
Genes (15): CD80 CD40 TNF IL2 CD40LG CD8A IL10 IL18 CD4 IL15 CD86 CD19 CD68 IL6 IL4
